Paper: PMC4277357
Gene lists read by software from the paper's tables and supplementary files (Rummagene). Names were converted to human gene symbols, whatever the organism studied; row order is not kept.

Column: pone.0115517.s008.xlsx-Sheet1-Table_S5_Differentially_expressed_genes_in_TCGA_breast_cancer_dataset_between_high_and_low_TTP-expressing_tumors
Caption: genes is altered in each tumor type between TTP-high and TTP-low tumors (Fig. 1; **S5**)  Differentially expressed genes in TCGA breast cancer dataset between high and low TTP -expressing tumors. (XLSX)  Click here for additional data file
Genes (1111): ABCA10, ABCA6, ABCA8, ABCA9, ABCB1, ABCB5, ABCD2, ABCG2, ABI3BP, ABO, ACADL, ACAP1, ACKR1, ACTG2, ACTL8, ACVR1C, ADAM12, ADAM23, ADAM33, ADAMTS1, ADAMTS16, ADAMTS18, ADAMTS3, ADAMTS5, ADAMTS8, ADAMTS9, ADAMTSL5, ADCY4, ADCY5, ADCYAP1, ADGRA2, ADGRD1, ADGRF1, ADGRG5, ADGRL3, ADGRL4, ADH1A, ADH1B, ADH1C, ADIPOQ, ADRA2A, ADRB1, ADRB2, ADTRP, AGR3, AK5, AKAP12, AKAP19, AKR1C1, AKR1C2, AKR1C3, ALB, ALDH1A1, ALDH1A2, ALDH1A3, ALDH1L1, AMPD1, ANGPTL1, ANGPTL4, ANGPTL7, ANK2, ANKRD29, ANKRD30A, ANPEP, ANXA1, ANXA13, ANXA3, ANXA8, ANXA8L1, AOC3, AOX1, APOB, APOD, APOLD1, AQP1, AQP7, ARC, AREG, ARHGAP15, ARHGAP20, ARHGAP28, ARHGAP36, ARHGAP6, ARHGAP9, ARHGEF15, ARHGEF38, ASB2, ASPM, ASPN, ASTN1, ATF3, ATOH8, ATP13A4, ATP13A5, ATP1A2, AURKA, AURKB, B3GNT3, BACH2, BANK1, BBOX1, BCL11A, BCL11B, BHLHE22, BHMT2, BICC1, BIRC5, BLK, BMP2, BMP3, BMP6, BMPER, BMX, BNC1, BNC2, BOC, BTG2, BTLA, BTNL9, C14orf180, C16orf54, C16orf89, C1QTNF7, C1R, C1S, C2CD4B, C3, C4A, C4BPA, C6, C7, CA3, CA4, CACHD1, CACNA1G, CADM3, CALML3, CALN1, CAPN11, CAPN6, CAPN8, CASQ2, CAV1, CAV2, CAVIN2, CCDC69, CCDC8, CCDC80, CCL11, CCL14, CCL17, CCL19, CCL2, CCL21, CCL22, CCL28, CCL3L1, CCL4, CCL4L2, CCL5, CCN1, CCN2, CCN5, CCNE2, CCR2, CCR4, CCR6, CCR7, CD19, CD1B, CD1C, CD1D, CD1E, CD2, CD200, CD200R1, CD207, CD247, CD248, CD27, CD300LB, CD300LG, CD36, CD37, CD3D, CD3E, CD3G, CD40LG, CD48, CD5, CD52, CD6, CD69, CD7, CD79A, CD79B, CD8A, CD8B, CD96, CDC45, CDC6, CDCA5, CDH23, CDH5, CDHR1, CDO1, CEACAM6, CEBPD, CELF2, CENPA, CENPI, CEP112, CES1, CFB, CFD, CFH, CFI, CFP, CH25H, CHAD, CHI3L1, CHIT1, CHL1, CHRD, CHRDL1, CIDEA, CIDEC, CILP, CITED4, CKAP2L, CKMT2, CLCA2, CLDN1, CLDN11, CLDN19, CLDN5, CLDN8, CLEC10A, CLEC14A, CLEC17A, CLEC1A, CLEC3B, CLEC4F, CLIC2, CLIC5, CLIC6, CLSPN, CNGA1, CNN1, CNR1, CNR2, CNRIP1, CNTNAP3, COL14A1, COL16A1, COL17A1, COL1A1, COL2A1, COL4A5, COL4A6, COL6A6, CORO2B, COX6B2, COX7A1, CPA3, CPED1, CPLX2, CPXM1, CPZ, CR1, CR2, CRISPLD2, CRTAC1, CRTAM, CRYAB, CRYBG3, CSDC2, CSF2RB, CSF3, CSRNP1, CST2, CST7, CTSG, CTSW, CX3CL1, CXCL1, CXCL12, CXCL13, CXCL14, CXCL2, CXCL9, CXCR3, CXCR5, CYGB, CYP11A1, CYP19A1, CYP21A2, CYP4B1, CYP4F12, CYP4F22, CYP4F8, CYP4Z1, CYTIP, DACT2, DCANP1, DCN, DEFB1, DEPDC1, DEPP1, DES, DHRS9, DIPK2B, DIRAS3, DKK2, DLC1, DLK1, DLK2, DLX2, DMBT1, DMD, DNASE1L3, DOC2B, DPEP1, DPP4, DPT, DRC11, DSC3, DSG1, DSG3, DTX1, DUSP1, DUSP2, DUSP6, E2F1, E2F8, EBF1, EBF3, EBI3, ECM2, ECRG4, ECSCR, EDN1, EDN3, EDNRB, EFEMP1, EGFR, EGR1, EGR2, EGR3, EGR4, EHD2, ELN, EMCN, ENPP2, ENTREP1, EOMES, EPHA4, EREG, ERG, ESPL1, ETS2, EVA1C, EXO1, F10, F13A1, F2R, F2RL2, F3, FABP4, FAM107A, FAM110D, FAM124B, FAM13C, FAM180A, FAM89A, FAT2, FAT3, FAT4, FAXDC2, FBLN1, FBLN2, FBLN5, FCER1A, FCER2, FCMR, FCN1, FCRL1, FCRL2, FCRL3, FCRL5, FCRLA, FDCSP, FGF2, FGF7, FGFBP1, FGFBP2, FGL2, FHL1, FHL5, FIBIN, FILIP1L, FLNC, FLRT2, FLT3, FLT3LG, FMO1, FMO2, FOLR1, FOLR2, FOS, FOSB, FOSL1, FOXM1, FOXP2, FREM1, FRZB, FST, FXYD1, G0S2, GABRE, GABRP, GADD45B, GALNT15, GAPT, GAS1, GAS7, GDF10, GDF6, GEM, GFAP, GGTA1, GIMAP1, GIMAP5, GIMAP7, GIPC2, GLDC, GLI1, GLI2, GLT8D2, GNG11, GPC3, GPD1, GPIHBP1, GPR146, GPR171, GPR174, GPR183, GPR26, GPR87, GPRASP1, GPX3, GRAMD2A, GRAP2, GREM2, GRIA4, GRID1, GRM7, GSTM5, GXYLT2, GZMA, GZMH, GZMK, GZMM, HAPLN1, HAS1, HAS2, HASPIN, HBA1, HBA2, HBB, HBEGF, HCAR2, HCST, HDC, HGF, HIC1, HIF3A, HLA-DOB, HLA-DQB2, HLF, HMCN1, HMGCS2, HOXA3, HOXA4, HOXA5, HOXA7, HP, HPGDS, HPSE2, HS3ST4, HSD11B1, HSD17B2, HSPA12B, HSPB2, HSPB6, HSPB7, HTR2B, HTRA1, HYAL1, ID4, IER2, IGDCC4, IGF1, IGF2, IGFBP6, IGFN1, IGSF1, IGSF10, IKZF1, IL16, IL17B, IL18R1, IL1B, IL2RG, IL33, IL33R, IL34, IL3RA, IL6, IL7R, INMT, INSYN2B, IPCEF1, IQCN, IRAG2, IRF4, IRX1, ISLR2, ISM1, ITGA7, ITIH3, ITIH5, ITK, ITM2A, ITPRIP, ITPRIPL1, JAK3, JAM2, JAML, JCHAIN, JUN, JUNB, KANK3, KCNA1, KCNA5, KCNA6, KCNE1, KCNE4, KCNIP2, KCNJ16, KCNJ3, KCTD12, KERA, KIAA0408, KIAA1755, KIF14, KIF17, KIF18B, KIF19, KIF1A, KIF4A, KIT, KL, KLB, KLF2, KLF4, KLF6, KLHL29, KLHL4, KLK1, KLK10, KLK11, KLK4, KLK5, KLK6, KLK7, KLK8, KLRB1, KLRG1, KLRK1, KNDC1, KRT14, KRT15, KRT16, KRT17, KRT23, KRT5, KRT6B, LAMA2, LAMB3, LAMC2, LAMP5, LAT, LBP, LCAT, LCK, LCN10, LDB2, LEFTY2, LEP, LEPR, LGALS12, LGALS2, LGI4, LGR6, LHFPL6, LIF, LILRA4, LIME1, LIMS2, LIPE, LIPG, LMOD1, LOXL1, LPL, LRCH2, LRFN5, LRG1, LRRC17, LRRC2, LRRC31, LRRC32, LRRC4C, LRRC70, LRRN3, LRRN4CL, LSAMP, LTB, LTBP2, LTBP4, LTF, LUZP2, LY9, LYVE1, MAL, MAMDC2, MAOA, MAOB, MAP4K1, MASP1, MATN2, MCM10, MCTP1, MEDAG, MEIS2, MEOX1, MEOX2, MFAP4, MFNG, MIA, MICU3, MLXIPL, MME, MMP1, MMP2, MMP23B, MMP28, MMP3, MMRN1, MMRN2, MRAP, MRAP2, MRGPRF, MRGPRX3, MS4A1, MS4A14, MS4A2, MS4A7, MSI1, MT1M, MUC1, MUC15, MUCL1, MUSTN1, MYBL2, MYBPC1, MYCT1, MYH11, MYOC, MYOCD, MYOM3, NAALADL1, NAP1L2, NAT1, NCR3, NDN, NDNF, NECAB1, NEDD9, NEFH, NEFL, NEIL3, NEK10, NGFR, NIBAN3, NKG7, NLGN1, NLGN4X, NLRP1, NLRP3, NLRP5, NNAT, NNMT, NOSTRIN, NPR1, NPY2R, NR2F1, NR4A1, NR4A2, NR4A3, NR5A2, NRG1, NRG2, NRK, NRXN2, NSG1, NTN4, NTRK2, NTRK3, NUGGC, OBP2B, OGN, OLFM4, OLFML1, OMD, ONECUT2, OPRPN, OSM, OSR1, OXTR, P2RX1, P2RY10, P2RY12, P2RY13, P2RY14, PALMD, PAMR1, PAPLN, PAX5, PBK, PCDH18, PCDHA10, PCK1, PCOLCE2, PCSK5, PCSK9, PDCD1, PDE11A, PDE1A, PDE1B, PDE1C, PDE2A, PDE3B, PDE7B, PDGFD, PDGFRA, PDGFRL, PDK4, PDLIM4, PDZD2, PEAR1, PENK, PER1, PGM5, PGR, PHYHD1, PHYHIP, PHYHIPL, PI16, PI3, PIGR, PIK3C2G, PIMREG, PIP, PIP5K1B, PKHD1, PLA2G2A, PLA2G2D, PLAAT5, PLAC8, PLAC9, PLCH2, PLCXD3, PLD4, PLEKHH2, PLIN1, PLIN4, PLK1, PLK3, PLP1, PLSCR4, PLXNA4, PODN, POU2AF1, PPARG, PPP1R14A, PPP1R15A, PPP1R16B, PPP1R1A, PPP1R1B, PPP2R2B, PRAG1, PRAME, PRDM16, PRDM8, PRELP, PREX2, PRF1, PRG4, PRKCB, PRKCQ, PRND, PRODH, PROM1, PROS1, PRR11, PRSS12, PSTPIP1, PTCH2, PTGDS, PTGER3, PTGER4, PTGFR, PTGIS, PTGS2, PTH1R, PTN, PTPRB, PTPRC, PTPRCAP, PTPRT, PTPRZ1, PTX3, PWWP3B, PYGM, PYHIN1, RAI2, RARRES1, RASD1, RASGRP2, RASL11A, RASSF9, RBMS3, RBP4, RBP5, RDH5, RECK, REEP6, RELN, RERGL, RGMA, RGS1, RGS16, RGS18, RGS2, RGS4, RHOJ, RIC3, RIPOR2, RNF183, RNF186, ROBO3, ROBO4, RRAD, RSPO1, RSPO3, RTN1, RUNDC3B, RUNX1T1, S100A7, S100B, S1PR1, S1PR4, SAA1, SAA2, SAA4, SACK1D, SAMD11, SAMD3, SAMD5, SCARA5, SCGB1D2, SCGB2A1, SCGB2A2, SCGB3A1, SCML4, SCN2B, SCN3A, SCN3B, SCN4A, SCN4B, SCN7A, SCUBE2, SELE, SELL, SELP, SEMA3D, SEMA3E, SEMA3G, SERPINB5, SERPINE1, SERPINF1, SERPING1, SFRP1, SFRP2, SFRP4, SGCD, SGCG, SGK1, SGO1, SH2D1A, SH3RF2, SHE, SHISA2, SHISA3, SHROOM1, SIK1, SIRPG, SIT1, SKA1, SLA2, SLAMF1, SLAMF6, SLC13A2, SLC16A11, SLC16A12, SLC18A2, SLC19A3, SLC1A7, SLC22A3, SLC28A3, SLC2A14, SLC2A3, SLC2A4, SLC34A2, SLC40A1, SLC44A4, SLC5A1, SLC6A14, SLC7A10, SLC7A3, SLCO2A1, SLIT2, SLIT3, SLPI, SMYD1, SNCA, SNCAIP, SOBP, SOCS1, SOCS2, SOCS3, SOD3, SORCS2, SOSTDC1, SOWAHA, SOX10, SOX17, SOX7, SPARCL1, SPIB, SPNS2, SPNS3, SPOCK2, SPON1, SPON2, SPRY1, SPRY2, SRARP, SRGN, SRL, SRPX, SSC5D, SSTR1, ST6GALNAC1, ST8SIA2, STAB2, STAC2, STAP1, STAT4, STEAP2, STEAP4, SV2B, SVEP1, SYN2, SYNPO2, SYT15, SYT8, SYT9, TAC1, TACR1, TAGAP, TAL1, TAMALIN, TAT, TBC1D10C, TBX15, TBX18, TBX21, TCEAL7, TCIM, TCL1A, TCN1, TEK, TENM1, TENM2, TESC, TESPA1, TF, TFAP2B, TFF1, TFF3, TFPI, TFPI2, TGFBR2, TGFBR3, THBD, THBS4, THEMIS, THRSP, THSD7A, THSD7B, TIE1, TIGIT, TIMP4, TINAGL1, TLL1, TLR10, TMC5, TMC8, TMEM100, TMEM119, TMEM132C, TMEM178A, TMEM215, TMEM255A, TMEM71, TMPRSS3, TMTC1, TNC, TNFAIP3, TNFRSF11B, TNFRSF13B, TNFRSF17, TNFRSF8, TNFSF11, TNFSF12-TNFSF13, TNMD, TNN, TNNT3, TNS4, TNXB, TOP2A, TOX, TOX2, TP63, TPSAB1, TPSB2, TPSD1, TPX2, TRABD2A, TRARG1, TRAT1, TREML2, TRHDE, TRIM29, TRIM63, TRMT9B, TRPM6, TSHZ2, TSHZ3, TSLP, TSPAN11, TSPAN2, TSPAN7, TSPAN8, UBASH3A, UGT2B11, VEGFD, VGF, VGLL3, VIPR2, VIT, VPREB3, VSIG2, VSIR, VSNL1, VSTM4, VTCN1, VWF, WDFY4, WDR86, WIF1, WNT11, XIRP1, XPNPEP2, ZAP70, ZBTB16, ZBTB18, ZBTB7C, ZFP36, ZFP36L1, ZFP36L2, ZFPM2, ZNF208, ZNF385B, ZNF385D, ZNF423, ZNF676, ZNF683, ZNF831

Column: pone.0115517.s011.xlsx-Sheet1-Table_S8_Differentially_expressed_genes_in_TCGA_colon_adenocarcinoma_dataset_between_high_and_low_TTP-expressing_tumors
Caption: in each tumor type between TTP-high and TTP-low tumors (Fig. 1; S5, S6, S7, **S8 Tables**)  Differentially expressed genes in TCGA colon adenocarcinoma dataset between high and low TTP -expressing tumors. (XLSX)  Click here for additional data file
Genes (316): ABCA6, ABCA8, ABCA9, ABI3BP, ABLIM3, ACAP1, ADAMTS1, ADAMTS10, ADAMTS15, ADAMTS2, ADAMTS4, ADAMTS8, ADCYAP1, ADGRF1, ADH1B, ADIPOQ, ADIRF, ADM, ADRA2A, AGAP2, AGPAT4, AHNAK2, AIM2, AKAP12, ALPK3, ANGPTL4, ANKRD37, ANPEP, AOX1, APBB1IP, AQP8, ARC, ARHGAP30, ATF3, ATG9B, BHLHE40, BHMT2, BICC1, BLK, C16orf54, C16orf89, C2CD4B, C3, C5AR1, CA7, CADM3, CALB2, CCBE1, CCL13, CCL19, CCL2, CCL22, CCL3, CCL4, CCL8, CCN1, CCN2, CCN5, CCR7, CD163L1, CD19, CD22, CD300LG, CD37, CD3E, CD69, CD7, CDO1, CEACAM7, CFD, CH25H, CHI3L2, CHIT1, CIDEC, CIITA, CLCF1, CLDN11, CLMP, CNTFR, CNTN1, COL17A1, COL1A1, COL7A1, COLEC12, COX6B2, CPA3, CPZ, CR1, CSF2, CSF3, CSF3R, CSRNP1, CXCL1, CXCL2, CXCL3, CXCL8, CXCR5, DDIT4, DDR2, DGKG, DHRS9, DKK1, DOCK2, DUOX2, DUOXA2, DUSP1, DUSP5, EBF3, EDN1, EGR1, EGR2, EGR3, ELFN2, EMP1, ENTPD3, EPB41L3, EREG, ERRFI1, F13A1, FABP1, FABP4, FAM20A, FCHO1, FCN1, FCRL2, FCRL3, FCRLA, FDCSP, FGF2, FLRT2, FMO1, FOLR2, FOS, FOSB, FOSL1, FPR1, FPR2, G0S2, GADD45B, GBP5, GCNT3, GEM, GFPT2, GFRA1, GJB4, GLI3, GPR183, GZMK, HAS1, HAS3, HBA1, HBA2, HBB, HBEGF, HCAR2, HCAR3, HDAC9, HLA-DOA, HLA-DPA1, HLA-DQA1, HLA-DRB5, HP, ICAM5, IER2, IER3, IKZF1, IL11, IL12RB1, IL1A, IL1B, IL1RN, IL21R, IL24, IL2RA, IL6, IL7R, INHBA, IQCN, IRAG2, IRF4, ITGAL, ITGAM, ITK, JCHAIN, JUN, JUNB, KCNJ15, KIAA1549L, KLF2, KLF6, KLK10, LIF, LILRA6, LILRB3, LILRB4, LILRB5, LMTK1, LTBP2, MAP4K1, MDGA1, MEDAG, MEOX2, MMP10, MMP9, MS4A1, MT1M, MYEOV, MYO1G, NCF1, NFKBIZ, NLRP3, NOS2, NPY1R, NR4A1, NR4A2, NR4A3, NXPE1, OSM, PAPPA, PAX5, PCBP3, PCDHGB7, PCK1, PDE2A, PI16, PIK3CD, PIK3R5, PLA2G2F, PLAUR, PLEK, PLIN4, PLP1, POU2F2, PPP1R16B, PRDM1, PRDM8, PRKCB, PRPH, PRRX2, PTAFR, PTGDR, PTGDS, PTGS2, PTPN13, PTPN7, PTPRR, RAB3B, RASD1, RASGRF2, RASGRP2, RGS1, RGS16, RGS2, RGS4, RHOB, RHOF, RIPOR2, RRAD, RSAD2, RTN1, S100A4, S100A8, SAA1, SAA2, SBSN, SCARA5, SELE, SELL, SEMA7A, SERP2, SERPINE1, SFRP1, SFTPA2, SGK1, SIK1, SLC1A3, SLC2A3, SLC51A, SLC6A14, SLIT3, SNAP25, SNCG, SNX20, SOCS3, SORCS1, SORCS2, SOX10, ST3GAL1, SVEP1, SYN1, TAGAP, TCIM, TENM4, TESPA1, TFPI2, THBS1, TIGIT, TMEM71, TNS4, TPSAB1, TPSB2, TPSG1, TRARG1, TXNIP, UGT2B15, UNC13D, VNN2, VSIG2, WDFY4, WNT7B, XIRP1, ZBED2, ZC3H12A, ZFP36, ZFPM2, ZNF831

Column: pone.0115517.s009.xlsx-Sheet1-Table_S6_Differentially_expressed_genes_in_TCGA_lung_adenocarcinoma_dataset_between_high_and_low_TTP-expressing_tumors
Caption: is altered in each tumor type between TTP-high and TTP-low tumors (Fig. 1; S5, **S6**)  Differentially expressed genes in TCGA lung adenocarcinoma dataset between high and low TTP -expressing tumors. (XLSX)  Click here for additional data file
Genes (910): A2M, AADAC, ABCA3, ABCA6, ABCA8, ABCC3, ABCC6, ABI3BP, ABLIM3, ABO, ACADL, ACKR1, ACOXL, ACSM3, ADAMTS1, ADAMTS8, ADAMTSL3, ADCYAP1, ADGB, ADGRD1, ADGRF5, ADGRG2, ADH1B, ADIRF, ADRA2C, ADRB1, ADRB2, AFF3, AGER, AGR3, AGTR1, AGTR2, AHCYL2, ALDH3A1, ALDOB, ALKAL2, ALOX15, ALOX15B, ALPG, ALPL, ALPP, AMN, AMY1A, ANGPT1, ANGPTL1, ANKFN1, ANKRD1, ANKRD29, ANLN, ANXA8, ANXA8L1, AOC3, APOB, APOBEC4, APOD, APOH, AQP1, AQP3, AQP4, AQP5, AQP7, ARC, AREG, ARHGAP44, ARSL, ASPM, ATF3, ATOH8, ATP13A4, ATP1A2, AUNIP, AURKA, AURKB, AVPI1, AZU1, B3GNT8, BCAS1, BCHE, BCL2L15, BIRC3, BIRC5, BLK, BMP2, BMPER, BPIFB1, BTG2, BTNL9, BUB1, BUB1B, C10orf95, C12orf56, C16orf89, C19orf33, C1QTNF7, C1orf116, C1orf87, C3, C4BPA, C5AR2, C5orf34, C6, C6orf118, C7, C8B, C8orf34, C9orf152, CA3, CA4, CABCOCO1, CABYR, CACNA1C, CACNA2D2, CACNG6, CADM3, CALML3, CALML5, CAPN3, CAPN6, CAPN8, CAPN9, CASS4, CAV1, CAVIN2, CBS, CCDC141, CCDC170, CCDC60, CCDC68, CCDC69, CCL14, CCL15, CCL17, CCL18, CCL19, CCL21, CCL22, CCL23, CCN1, CCN2, CCNA2, CCNB1, CCNB2, CCNE2, CD1A, CD1C, CD1E, CD207, CD22, CD40LG, CD55, CD69, CDC20, CDC25A, CDC25C, CDC45, CDC6, CDCA3, CDCA5, CDCA8, CDH19, CDH23, CDHR3, CDHR4, CDK1, CDKN3, CDO1, CEACAM4, CEACAM6, CEBPD, CELF2, CENPA, CENPE, CENPF, CENPI, CEP55, CFAP107, CFAP144, CFAP221, CFAP43, CFAP52, CFAP58, CFAP65, CFAP73, CFAP77, CFAP95, CFD, CFP, CFTR, CH25H, CHEK1, CHI3L2, CHIA, CHIT1, CHRDL1, CHST9, CIBAR2, CIMIP1, CIMIP2B, CIP2A, CITED2, CKAP2L, CLDN10, CLDN18, CLDN2, CLDN5, CLDN6, CLEC10A, CLEC12A, CLEC3B, CLGN, CLIC3, CLIC5, CLSPN, CLXN, CNGA4, CNR1, CNTFR, CNTN6, COBL, COCH, COL11A1, COL17A1, COL2A1, COL4A3, COL4A4, COL6A5, COL6A6, CORO2B, COX4I2, CPA3, CPAMD8, CPB2, CPM, CPNE4, CR1, CR2, CRABP1, CRTAC1, CRYM, CSAG1, CSAG2, CSAG3, CSF3, CSRNP1, CTSE, CTSG, CTSV, CWH43, CXCL14, CXCL2, CXCL3, CXCR1, CYBRD1, CYP11A1, CYP2C18, CYP3A5, CYP4B1, DACH1, DCDC2B, DDIAS, DEPDC1, DEPDC1B, DEPP1, DES, DIRAS3, DKK2, DLC1, DLEC1, DLGAP5, DLX6, DMBT1, DMRTC1B, DMTN, DNAAF1, DNAH12, DNAH7, DNAH9, DNAI2, DNAI3, DNASE1L3, DNMT3B, DOK6, DPEP2, DRC2, DRC3, DSCC1, DTHD1, DUOX1, DUOX2, DUOXA1, DUOXA2, DUSP1, DUSP4, DUSP9, DYNLRB2, E2F1, E2F7, E2F8, ECRG4, ECT2L, EDA2R, EDN1, EDNRB, EFCC1, EFEMP1, EGLN3, EGR1, EGR2, EGR3, ELANE, ELFN2, ELN, ELOVL4, EMCN, EME1, ENTREP1, EPHA10, EPHA2, EPHA3, EPHA4, ERBB4, ERCC6L, ERICH3, ERN2, ESPL1, ESYT3, EVA1C, EVPLL, EXO1, EXOC3L4, F11, F3, FABP4, FAM107A, FAM111B, FAM13C, FAM162B, FAM167A, FAM177B, FAM181A, FAM20A, FAM216B, FAM3D, FAM81B, FAT4, FAXDC2, FCER1A, FCER2, FCN1, FCN3, FDCSP, FGA, FGFR4, FGG, FHL1, FHL5, FILIP1, FLRT3, FMO2, FMO5, FOLR1, FOS, FOSB, FOXA2, FOXF1, FOXM1, FOXQ1, FPR2, FXYD1, FXYD3, GABRA3, GABRB3, GADD45B, GAS2L2, GCOM1, GDF10, GEM, GFRA1, GGT6, GGTLC1, GINS1, GINS2, GINS4, GJB1, GJB3, GJB4, GKN2, GNG7, GPA33, GPC5, GPD1, GPIHBP1, GPM6A, GPR12, GPR183, GPR19, GPRC5A, GPRC5C, GRIA1, GRID1, GSTA1, GSTM5, GTSE1, HABP2, HAS2, HBA1, HBA2, HBB, HBEGF, HCN4, HDC, HELLS, HHATL, HHIP, HHLA2, HIF3A, HIGD1B, HJURP, HKDC1, HLF, HMCN1, HMGCS2, HMMR, HNF1B, HOATZ, HOPX, HOXA10, HOXA11, HOXA13, HOXD10, HOXD11, HP, HPGD, HPSE2, HSD17B2, HSD17B6, HSPB6, HYAL1, ID1, IGF2BP1, IGF2BP3, IHH, IL33, IL33R, IL36RN, IL5RA, IL6, IL7R, INHBE, INMT, INSYN1, IRX1, IRX2, IRX6, ITGA8, ITGB6, ITIH2, ITIH5, ITK, ITLN1, ITM2A, IVL, JCHAIN, JUN, JUNB, KANK3, KCND3, KCNE1, KCNJ15, KCNJ16, KCNK17, KCNK3, KIAA0408, KIF11, KIF14, KIF15, KIF18B, KIF1A, KIF23, KIF2C, KIF4A, KIFC1, KIT, KLF15, KLF2, KLF4, KLF6, KLF9, KLK10, KLRB1, KNDC1, KRT13, KRT6A, KRT6B, KRT6C, LAMA2, LAMA3, LAMP3, LDB2, LDLRAD1, LEFTY2, LEMD1, LGALS2, LGALS4, LGI3, LGR6, LHX2, LIPH, LMO3, LMTK1, LONRF2, LPL, LRP2, LRRC36, LRRC71, LRRK2, LRRN3, LTBP4, LTF, LTK, LYVE1, MACROD2, MAD2L1, MAGEA12, MAGEA2, MAGEA3, MAGEA6, MAGEC2, MAMDC2, MAOA, MAP3K19, MAP6, MAPK10, MAPK4, MARCO, MASP1, MCM10, MCM2, MEGF11, MELK, MFAP4, MFSD2A, MGP, MLPH, MMP12, MMP28, MMRN1, MPP2, MRC1, MS4A1, MS4A15, MS4A2, MS4A8, MSLN, MT1M, MTFR2, MUC1, MUC21, MUC4, MUC5B, MUCL3, MUSTN1, MYBL2, MYBPH, MYH11, MYO7B, MYOCD, NAPSA, NCAM2, NCAPG, NCAPH, NDC80, NDNF, NECAB1, NEDD9, NEIL3, NEK2, NIBAN3, NKD2, NLRP3, NME5, NOS1, NOSTRIN, NPNT, NPR1, NPTX1, NPTX2, NR0B2, NR3C2, NR4A1, NR4A2, NR4A3, NRGN, NTNG1, NUF2, NWD1, NXF3, NXPH4, OGN, OIP5, OLFM1, ORC1, ORC6, ORM1, ORM2, OSM, P2RY12, P3H2, PAPPA, PARPBP, PBK, PCDH15, PCDH20, PCSK2, PCSK9, PDE2A, PDE4C, PDE4D, PDK4, PEAR1, PEBP4, PER1, PFN2, PGC, PGCKA1, PGR, PHACTR3, PHGDH, PHYHD1, PIEZO2, PIGR, PIMREG, PIP5K1B, PKNOX2, PLA2G10, PLA2G1B, PLA2G2A, PLA2G4E, PLA2G4F, PLAAT2, PLAC8, PLAC9, PLCB4, PLCXD3, PLD4, PLK1, PLK4, PLLP, PLPPR1, PLPPR3, PLPPR4, PNCK, PNMA2, POLE2, POLQ, PPP1R15A, PPP1R1B, PPP4R4, PRAME, PRDM16, PREX2, PRG4, PRICKLE4, PRMT8, PRODH, PRR11, PRSS1, PRX, PSMC3IP, PSRC1, PTGDS, PTGFR, PTGS2, PTH1R, PTPN13, PTPRB, PTPRM, PTPRN2, PTPRT, PZP, RAB3B, RAD51AP1, RAD54L, RASD1, RASGRF1, RASGRP2, RCOR2, RELN, RETN, RGCC, RGS1, RGS2, RGS22, RHEX, RHOB, RHOBTB2, RIC3, RIMS2, RIPOR2, RNASE1, RND1, RNF39, ROBO2, RORC, ROS1, RP1, RPL39L, RRAD, RRM2, RS1, RSPO2, RSPO4, RTN4RL1, RUMY2, RUMY4, RXRG, RYR2, S1PR1, SACK1D, SACK1E, SAXO2, SAXO4, SCARA5, SCEL, SCGB1A1, SCGB3A1, SCGB3A2, SCN1A, SCN4B, SCN7A, SCN9A, SCNN1B, SCNN1G, SCTR, SCUBE1, SDR16C5, SEC14L3, SELE, SELP, SEMA3B, SEMA6A, SERPINA1, SERPINA3, SERPIND1, SERPINE1, SERPINF2, SFTA2, SFTPA1, SFTPA2, SFTPB, SFTPC, SFTPD, SGCA, SGK1, SGO1, SGPP2, SHE, SHH, SHISA3, SHROOM4, SIK1, SIX1, SIX2, SKA1, SKA3, SKP2, SLC16A4, SLC16A7, SLC18A2, SLC22A3, SLC26A9, SLC34A2, SLC35F3, SLC44A4, SLC46A2, SLC51B, SLC5A8, SLC5A9, SLC6A14, SLC6A4, SLC7A2, SLCO1B3, SLIT2, SLIT3, SLPI, SMC1B, SNTN, SOCS2, SOCS3, SOSTDC1, SOX17, SOX2, SOX7, SP8, SPAG6, SPARCL1, SPATA18, SPC24, SPC25, SPDEF, SPIB, SPINK1, SPINK5, SPMIP6, SPOCK2, SPRR1B, SPRR2D, SPRY4, SPTLC3, SRD5A2, SRPX, SSTR1, STEAP4, STOML3, SUSD2, SVEP1, SYBU, SYNE1, SYT15, TAMALIN, TARP, TBX4, TBX5, TCEAL2, TCF21, TCIM, TCN1, TEK, TEKT1, TESC, TESMIN, TEX19, TFF1, TGFBR3, THBD, THSD7B, TICRR, TLR3, TM4SF4, TMEM100, TMEM130, TMEM132C, TMEM132D, TMEM139, TMEM163, TMEM190, TMEM212, TMEM232, TMPRSS2, TMPRSS6, TNFRSF10C, TNFRSF13B, TNNC1, TNXB, TOGARAM2, TOP2A, TPSAB1, TPSB2, TPX2, TRHDE, TRIB3, TRIM29, TRIM31, TRIM9, TRIP13, TRMT9B, TROAP, TRPC6, TSC22D3, TSPAN1, TSPAN19, TSPAN7, TSPAN8, TTC16, TTC29, TTK, TTLL10, TUBA4B, TUBB2B, TYRP1, UBE2C, UBE2T, UBXN10, UCN3, UMODL1, UPK3B, VEGFD, VEPH1, VILL, VIPR1, VNN1, VSIG1, VSIG2, VWA3A, VWA3B, VWF, WDR38, WFDC12, WIF1, WNT3A, WNT7A, XK, YBX2, ZBTB16, ZFP36, ZNF385B, ZNF695, ZNF831, ZWINT, ZYG11A

Column: pone.0115517.s014.xlsx-Sheet1-Table_S11_Upstream_regulators_of_the_TTP-low_tumor_gene_signature
Caption: the transcription of 20 out of the 50 genes in the signature (Table 5; **S11 Table**)  Upstream regulators of the TTP -low tumor gene signature. (XLSX)  Click here for additional data file
Genes (143): AHR, AR, ATF1, ATF2, ATF3, ATF4, BCL6, BRCA1, CDKN2A, CEBPA, CEBPB, CEBPD, CREB1, CREBBP, CREM, CTNNB1, CYLD, DACH1, E2F1, EGR1, EGR2, ELF4, ELK1, ELK3, ELK4, EP300, EPAS1, ESR1, ESR2, ETS1, ETS2, EZH2, FBXW7, FLI1, FOS, FOSB, FOSL1, FOXA2, FOXL2, FOXO1, FOXO3, FOXO4, GATA1, GATA2, GATA4, GLI2, HDAC1, HDAC3, HDAC6, HIF1A, HMGB1, HNF4A, HNRNPD, HOXA9, HSF1, HTT, IRF6, JUN, JUNB, KAT2B, KLF2, MAX, MECP2, MEF2A, MEF2D, MEOX2, MTPN, MYC, MYCN, NANOG, NCOA1, NCOA2, NCOA6, NCOR2, NFATC1, NFATC2, NFATC3, NFE2L2, NFKB1, NFKBIA, NFKBIB, NFYA, NKX2-3, NOTCH1, NR1H2, NR1H3, NR3C1, NR3C2, NR5A2, NUPR1, PDX1, POU2F1, PPARA, PPARG, PPARGC1A, RARA, RARB, RARG, RB1, RBPJ, RCAN1, REL, RELA, RORA, RORC, RUNX2, RXRA, SATB1, SMAD1, SMAD2, SMAD3, SMAD4, SMAD7, SMARCA4, SMARCB1, SOAT1, SOX2, SOX9, SP1, SP3, SPI1, SQSTM1, SREBF1, SRF, STAT1, STAT3, STAT4, STAT5A, STAT5B, STAT6, TCF3, TEAD4, THRA, THRB, TP53, TP63, TSC22D3, USF1, VAV1, VDR, WT1, YAP1, ZFP36

Column: pone.0115517.s010.xlsx-Sheet1-Table_S7_Differentially_expressed_genes_in_TCGA_lung_squamous_cell_carcinoma_dataset_between_high_and_low_TTP-expressing_tumors
Caption: altered in each tumor type between TTP-high and TTP-low tumors (Fig. 1; S5, S6, **S7**)  Differentially expressed genes in TCGA lung squamous cell carcinoma dataset between high and low TTP -expressing tumors. (XLSX)  Click here for additional data file
Genes (443): A2ML1, ABCA3, ACKR1, ACTG2, ADAM33, ADAMTS1, ADAMTS16, ADAMTS8, ADGRF1, ADGRF4, ADH1B, ADM, ADRA2A, ADRB2, AGER, AGR3, AGTR2, AHNAK2, ALOX12B, ALOX15B, ALOXE3, ALPL, AMN, AMY1A, ANGPTL4, ANKRD1, AOC3, APOBEC3A, AQP1, AQP3, AQP4, AREG, ARL4D, ASPG, ATP10B, ATP13A4, B3GNT8, BCAS1, BICDL2, BNC1, BNIPL, BTNL9, C16orf89, C19orf33, C1orf116, C2CD4B, C3, C4BPA, C5AR1, C5AR2, C6, C7, CABYR, CACNA2D2, CADM3, CAPN8, CAPNS2, CCL14, CCL20, CCN1, CCN2, CDH16, CDSN, CEACAM19, CEACAM5, CEACAM6, CEACAM7, CFAP221, CFTR, CH25H, CHI3L2, CHIA, CHRDL2, CILP, CLDN18, CLDN2, CLIC3, CNFN, CNN1, COL1A1, COL4A3, COL6A6, CPA4, CPB2, CPM, CRCT1, CREB3L1, CRTAC1, CRYBG2, CSF3, CSF3R, CSRNP1, CST6, CSTA, CTSE, CXCL1, CXCL17, CXCL2, CXCL3, CXCL8, CXCR1, CXCR2, CYP2C18, CYP4B1, CYP4F22, CYSRT1, DEFB103B, DEFB4A, DEGS2, DES, DIO3, DLC1, DMBT1, DMKN, DNAJC6, DSG1, DSG3, DUOX1, DUOX2, DUOXA1, DUOXA2, DUSP1, DUSP5, EDN1, EDN2, EGR1, EGR2, EGR3, EGR4, ENDOU, EPHA2, EPS8L1, EREG, EVPL, F3, FABP4, FABP5, FAM107A, FAM25A, FAM3D, FAT4, FCER1A, FCGR3B, FCN3, FFAR2, FGA, FGF19, FGF3, FGG, FLRT3, FOLR1, FOS, FOSB, FOSL1, FUT2, FUT3, FUT6, GADD45B, GALNT15, GALNT17, GALNT5, GAS1, GGTLC1, GJB2, GJB3, GPIHBP1, GPR15LG, GPRC5A, GRHL3, GRID1, GSDMC, HABP2, HAS1, HAS3, HBA1, HBA2, HBB, HBEGF, HCAR2, HEPHL1, HES2, HHIP, HNF1B, HOPX, HP, HSPB6, ID1, IER2, IER3, IGF2, IGFL2, IL11, IL1A, IL1B, IL1RN, IL20RB, IL33, IL33R, IL36A, IL36G, IL36RN, IL6, INHBA, ISM1, ITPKC, IVL, JPH2, JUN, JUNB, KCNH8, KCNJ12, KCNK6, KIAA0408, KLF2, KLF4, KLF6, KNDC1, KRT1, KRT14, KRT16, KRT17, KRT24, KRT34, KRT6A, KRT6B, KRT6C, KRT78, KRT80, KRTDAP, LCE3D, LCE3E, LGI3, LIF, LPL, LRG1, LRP1B, LRRK2, LTF, LY6D, LY6G6C, LYPD3, MAB21L3, MACROD2, MALL, MAP3K8, MCEMP1, MEOX2, METRNL, MFAP4, MGLL, MLLT11, MLPH, MMP23B, MMP28, MRGPRF, MS4A15, MSLN, MUC1, MUC21, MUC4, MUC5B, MUC6, MXD1, NAPSA, NCCRP1, NDNF, NFKBIZ, NIPAL4, NKX2-1, NLGN1, NOL4, NOVA1, NPR1, NR4A1, NR4A2, NR4A3, NRGN, OLR1, ORM1, ORM2, OSM, OVOL1, P3H2, PAH, PCDHGC5, PCP4L1, PCYT1B, PDZD2, PDZK1IP1, PEBP4, PEX5L, PGC, PGLYRP3, PGLYRP4, PI3, PIGR, PLA2G1B, PLA2G2A, PLA2G2F, PLA2G4E, PLCXD3, PLEKHN1, PPL, PPP1R13L, PPP1R15A, PRG4, PRSS22, PRSS27, PSCA, PSORS1C2, PTGDS, PTGS2, PTK6, RAET1E, RAET1G, RASGRF1, RCN3, RHCG, RHOV, RNASE7, RND1, RND2, RNF222, RNF39, ROS1, RPTN, RRAD, S100A12, S100A14, S100A2, S100A7, S100A7A, S100A8, S100A9, SACK1A, SACK1C, SACK1E, SBSN, SCARA5, SCEL, SCG3, SCGB3A1, SCGB3A2, SCNN1B, SCNN1D, SCNN1G, SCTR, SDCBP2, SDR16C5, SDR9C7, SELE, SELP, SERPINA1, SERPINA3, SERPINB11, SERPINB13, SERPINB2, SERPINB3, SERPINB4, SERPINB7, SERPIND1, SERPINE1, SFRP2, SFTA2, SFTPA1, SFTPA2, SFTPB, SFTPC, SFTPD, SIK1, SLC10A6, SLC22A3, SLC26A9, SLC28A3, SLC34A2, SLC39A2, SLC46A2, SLC5A8, SLC6A14, SLC6A15, SLC6A4, SLCO4A1, SLIT3, SLPI, SOCS3, SOX7, SPDEF, SPINK5, SPINK6, SPMIP5, SPNS2, SPON1, SPRR1A, SPRR1B, SPRR2A, SPRR2B, SPRR2D, SPRR2E, SPRR2F, SPRR2G, SPRR3, SPRR4, SSC5D, ST6GALNAC1, STEAP4, SULT2B1, SUSD2, SV2B, TACSTD2, TCF21, TCHH, TCIM, TENT5B, TGM1, TGM5, THBD, THBS1, TMC5, TMEM45A, TMPRSS11D, TMPRSS11F, TMPRSS2, TNFAIP3, TNS4, TNXB, TPSB2, TRIM54, TRIM7, TSPAN10, UCHL1, VGLL1, VSIG2, WFDC12, WFDC5, WNT7A, WNT7B, XDH, XIRP1, XPNPEP2, ZC3H12A, ZFP36, ZNF385B, ZNF750
